Source: Rummagene, which extracts columns of genes from supplementary tables. Genes are given as human symbols even where the study used another organism, and not in the table's order.

Genes (5): STAT4, STAT3, STAT6, STAT1, STAT2
Column: v1.xml-Table_1-Unnamed_0

Paper: PMC3762697
